Paper: PMC7080774
Gene lists read by software from the paper's tables and supplementary files (Rummagene). Names were converted to human gene symbols, whatever the organism studied; row order is not kept.

Column: 41437_2020_298_MOESM1_ESM.docx-1-Gene_name
Caption: libraries constructed at the University of California, Los Angeles following the protocol outlined in **Supplementary Material**  Supplementary Materials
Genes (99): CYBC1, PTDSS1, SEMA4B, TNNT2, MKX, LHFPL3, HGS, CCDC174, OTOGL, CUBN, PDP1, VPS25, ZMYND11, ZBTB37, POPDC1, POGLUT2, KDM2A, CPS1, RNF220, RUNX3, PITPNM3, TSHR, UBE2O, OSR2, MTRF1, ASH2L, ZYG11A, PLXNA2, JMJD6, ADORA1, DPM2, ST6GALNAC2, NAP1L4, SLCO3A1, HEYL, CERS6, LAPTM4B, PABPC4, MYO5A, ST6GALNAC4, VPS50, GNB4, E2F4, DPYD, NFIA, MOXD1, CSRNP3, VCPKMT, PPFIA4, CNTNAP5, TUBG1, KATNIP, SPRYD7, SELENOF, ADA2, CTHRC1, VPS13B, MRPL12, MYOM3, RCOR1, TRUB2, AK1, TGM4, PPP2R5E, ANKRD13D, TPPP3, TMEM9, WDR18, FAT2, PLEKHH2, SEC31B, HS6ST1, FREM2, NEK11, CNTNAP1, ELMO3, RALGPS1, CLCN5, PBX3, ZNF710, FRY, MACROH2A1, DMD, PPP2R3A, TMC6, DECR1, IL12B, CAT, ZBTB17, GRK2, LUZP1, LSS, MATN2, VWC2, PLA2G7, ARFGEF3, PALD1, EPHA6, NARS2

Column: 41437_2020_298_MOESM1_ESM.docx-2-Genes_within_10kb
Caption: libraries constructed at the University of California, Los Angeles following the protocol outlined in **Supplementary Material**  Supplementary Materials
Genes (11): VPS13B, OSR2, E2F4, RALGPS1, TMC6, FREM2, PBX3, PTDSS1, VPS50, ZMYND11, NFIA

Column: 41437_2020_298_MOESM1_ESM.docx-3-Genes_within_10kb
Caption: libraries constructed at the University of California, Los Angeles following the protocol outlined in **Supplementary Material**  Supplementary Materials
Genes (14): RUNX3, SGK3, LDLRAP1, NOS1, ZMYND11, OBSL1, IGF1R, CDK14, THEMIS, TOM1L2, INPP4B, INHA, ATXN7, FNIP2
